Paper: PMC5420797
Source: Rummagene, which extracts columns of genes from supplementary tables. Genes are given as human symbols even where the study used another organism, and not in the table's order.

Column: emm2016174x3.xlsx-human-Unnamed_1
Caption: Click here for additional data file
Genes (25): MT-ND1, MT-ND2, NRF1, SOD2, MT-ND5, NDUFA6, COX7B, ATP5PO, UQCRC1, UCP2, MT-ND6, SDHA, TFAM, SDHC, MT-ND4, COX5B, MT-ND4L, MT-ATP8, UQCRB, NDUFB9, ATP5F1A, MT-ND3, MT-CO2, MT-CO3, MT-ATP6
